Paper: PMC5355108 (part 1 of 4)
Source: Rummagene, which extracts columns of genes from supplementary tables. Genes are given as human symbols even where the study used another organism, and not in the table's order.

Column: oncotarget-08-13413.nxml--Protein
Caption: to obtain the actual glycosylation change of every protein, 570 N-glycosites were classified into **1**  Representative lists of N-glycosite-containing peptides whose changes before and after normalization by protein abundanceP03956O75326-2244EPCAMFKRPCOL6A1212CLMPP2RX4APLP2ENGADGRL2SEMA3DABCB1P32004-3ATP6AP1CALULAMB1701CCDC80ANPEPC9J5X1ADAMTSL4952CRTAPRCN1B3GALT6PLOD1PVRLAMA12038POFUT1NEO1ABCC5SIRPA110269LY6KROBO1MCAM418P56159-2TMUB1H0Y5C0P40189-3Q96L35P26006ECM1Q92508PLOD3SPPL2A113MMELIPAL1CAMPRKCSHITGA11113P43007201CD7063SORT1162GFRA1KDELC1GLT8D1103FUT11LAMP122322824162121130BST253LRP133333953308929057291511407530481733172338393788446HLA-B
Genes (48): TMUB1, PLOD1, ATP6AP1, RCN1, CCDC80, B3GALT6, COL6A1, POGLUT2, MME, HLA-B, POFUT1, P2RX4, MCAM, ADGRL2, SIRPA, LAMB1, ECM1, APLP2, ENG, CALU, ROBO1, PLOD3, CD70, LAMA1, GLT8D1, LY6K, SORT1, LAMP1, POFUT4, SEMA3D, ADAMTSL4, BST2, ABCB1, PVR, EPCAM, LRP1, LIPA, ANPEP, GFRA1, ABCC5, NEO1, SPPL2A, PRKCSH, CLMP, FKRP, CRTAP, L1CAM, ITGA1

Column: oncotarget-08-13413-s009.xlsx-sig-annotation-272-Gene_names; oncotarget-08-13413-s010.xlsx-Classfication_function-Gene_names
Caption: including 127 predicted or based on similarity, and confirmed in our study (Figure 4B, **Supplementary Table 8**)
Genes (162): GPR161, ICOSLG, TFRC, POGLUT2, LAMB1, CHRDL1, MMP1, HYOU1, NCAM2, ADGRL2, PLOD1, EOGT, GFRA1, BGN, SPPL2A, P3H2, CCDC80, LAMP3, ENG, EXTL2, GPR39, SLC6A9, ABCC5, ICAM5, SEMA4D, PCDHA12, LPAR3, CALU, LIPA, IL7R, APLP2, TMUB1, STT3A, LAMP1, GLT8D1, ADAMTSL4, TMEM87A, LRP4, NID2, NEGR1, CD82, GPC3, ANPEP, CHST11, TSPAN3, ITGA7, IGSF3, IGFBP3, FN1, PVR, ABCC1, NRP1, ACVR2A, CDH13, CANT1, F3, GALNS, DCBLD2, HEXA, MCAM, CSPG5, CRTAP, KITLG, LY75, SHISA9, SLC12A9, PSG9, FOLR1, SLIT2, SGCB, CTSV, SEMA3D, GRIA2, NECTIN1, HLA-B, TSPAN13, B4GALT6, CD58, LRP1, SEMA3F, GPM6A, LRP12, ITGA3, CPM, FAS, SORT1, NEO1, PLXND1, FKBP14, POFUT1, CEACAM1, CNTN1, WNT5A, ADAM19, FAT4, MAN2B2, ACP2, RCN1, PCDHA5, SUMF2, SLC9A7, LY6K, BST2, SIDT2, EGFR, CD83, ERVMER34-1, SEMA3E, LRRC15, GREM1, TGFBR2, SDK1, FKBP7, CD70, EPCAM, COL12A1, ITGB2, PLAU, ITGB4, B3GALT6, ATP6AP1, PTPRG, PLOD3, S1PR3, SLC6A17, ERBB3, SERPINB7, CHST3, CLMP, POFUT4, MME, L1CAM, GLMP, P2RX4, COL6A1, CILP2, IL36R, SEMA7A, LAMA1, GOLM2, CD274, PRKCSH, SIRPA, ABCB1, PIEZO1, SLC1A4, IGF1R, SSR1, SORCS2, ITGA1, ALPL, PCDH9, PTPRK, IKBIP, TFPI, FKRP, MILR1, ECM1, ROBO1, BMP1, NOP56, NOG

Column: oncotarget-08-13413-s004.xlsx-OVC-1270_SITES-Total-Gene_names
Caption: (Supplementary Table 2). The similar results were also obtained from OVCAR8 and NCI/ADR-RES cells (**Supplementary Tables 3**)
Genes (622): TSPAN3, TFRC, ADAM19, PLD3, SIAE, CHST6, FKRP, LOX, FBN1, TXNDC11, CPQ, CLU, MCOLN1, CADM2, NCR3LG1, CHST10, NPC1, ROBO1, GXYLT1, CPD, ATF6, SLCO4A1, VASN, MPZL1, SLC12A5, GAA, LRP1, IGDCC4, SEMA3E, CD274, FGFR1, SPRING1, SLC2A1, CD276, NOTCH1, B3GALNT1, LRRC8A, EMC1, NEGR1, PLXNB2, SLC12A2, CPM, PTPRA, MRGPRF, TENM3, EPHB1, STIM1, TSPAN9, SLC15A4, PLXNB3, PCDHA5, ITGB1, ABCA2, ATP1B1, CD59, CLDND1, NRCAM, ITGB8, SLC46A1, HSPG2, MAN2A1, MYORG, DAG1, MINPP1, PLAT, RNF149, CNTNAP1, SSR1, PLXNA3, LNPEP, TTC17, CREG1, SEZ6L, POFUT4, C1orf159, ITGB2, SEL1L3, STT3B, FKBP14, PTTG1IP, CTSD, EPHB3, ATP6V0E1, NOP56, TPP1, TSPAN15, BSG, ADAM10, NTN1, PTPRF, CANT1, MCAM, TSPAN31, LY75, CALU, GUSB, PLXND1, EMB, CD82, PCDH7, EFNA4, CHST7, SLC6A15, ADCY9, TMEM67, UGGT2, HLA-DPB1, PLAUR, GALNS, EFNB2, ATP6V0A1, DISP1, ATP6AP1, IGSF8, PLVAP, ERBB3, SLC4A7, FAT4, GBA1, FMOD, LPL, SEMA3F, UGT8, HEXA, SCARA3, LIPA, AXL, SPPL2B, CACNA2D2, C1RL, TPCN1, CD58, LAMB3, LRP8, AGRN, NTRK2, POGLUT2, CRTAP, JAM2, TGOLN2, APLP2, CNNM2, CNNM4, CD40, APP, F2R, CHSY1, SLC9D1, OSMR, PLOD2, HHIPL1, ANGPTL4, TOR4A, SLC44A2, PTPRJ, CDC50A, M6PR, HGSNAT, ICOSLG, SV2B, TYRO3, CADM1, HLA-C, ANO6, LAMP3, CNNM3, IGSF1, GNPTAB, TMEM179B, BST1, CD109, MICB, TM2D3, PRG4, ENG, PPP2R3B, TFPI2, LMF2, SLC6A8, CD46, OGN, COL12A1, GDPD5, CTSV, ATP6V0E2, CPA4, SLC29A1, COLGALT2, SUN2, ADGRL2, TMTC3, ATP6V0A2, VSIG10, COLGALT1, TMEM132A, MELTF, SYPL1, DSG2, TMEM87A, BTN2A1, BGN, COL6A2, PDGFRB, CEMIP2, MEGF8, CELSR3, PODXL2, HRH1, GOLM1, CD63, SDK1, FZD9, MBTPS1, HS2ST1, TMEM181, IL7R, CSPG4, LTBP4, MME, ST3GAL4, RYK, LY6K, GRN, ASPH, DKK3, P3H1, EPHB4, SUCO, SLC26A2, SLC3A2, NT5E, PIP, TGFB1, TSPAN6, SCARB2, NCAM2, MAN2B1, PRKCSH, CDH13, LPAR3, B4GALT6, MRC2, SERPINE2, ATF6B, EMP3, CLIC1, A4GALT, SLC8B1, POMT2, LAMA1, CTSF, PTGFRN, SLC23A2, TOR2A, FKBP9, SLC11A2, SLC7A1, TMED4, BMP1, TMUB1, COL6A1, BMPR2, HS6ST2, B3GLCT, TXNDC16, SORCS2, TMEM106B, ERBB2, LAMB1, EPHA2, ADAMTSL3, ANTXR1, PLA2G15, C19orf38, SPPL2A, MGAT5, LRRC8E, EPHB2, PACC1, SIL1, CD55, PCYOX1, MERTK, ADAM17, COCH, NEO1, LDLR, MAN2B2, FN1, TLR3, FGFR4, ACE, SLC36A4, POFUT3, ACHE, PLXNB1, CADM4, CD47, LGMN, NPR3, GPC1, SLC39A6, ATP1B3, HAPLN1, F11R, ADGRG2, EFNA5, FKBP10, PSAP, ADAMTSL4, SCAP, SLC2A13, SGCB, SCARB1, ACVR2A, CD70, BSCL2, CLMP, IGF1R, NECTIN3, OSTM1, TMEM248, EFNB1, CLN5, ABCA3, LAMP1, PIGS, FGFR3, CRIM1, GGH, PCDHA12, SEZ6L2, LRP12, TOR1AIP2, CACNA2D1, FBLN7, IGFBP3, TACSTD2, SLC1A4, CHPF2, SUSD5, GFRA1, ITGA3, FAT1, TMEM131, STT3A, CPZ, PGAP6, CDH4, GGT7, NBL1, ADAM15, FOXRED2, CD44, BPNT2, ACP2, ERVMER34-1, SLC39A14, ADAM9, FSTL3, SLIT3, DCBLD1, SEMA7A, ERO1B, MST1R, CHST12, SELENON, NAGLU, GPM6A, LAMB2, IFNAR1, PLBD1, ITGA1, PLBD2, PCDH9, ABCC1, ERO1A, NCAM1, FLT4, SLC6A17, SLCO3A1, S1PR3, RXYLT1, TNC, PTPRG, SEL1L, SCARF2, TWSG1, ARSD, PLTP, HLA-DRB1, SLC39A10, CPE, ACTB, EXT2, AMIGO1, F11, ENPP1, PVR, CXADR, ASAH1, HYAL2, JKAMP, CD151, P3H4, CTBS, TMEM9, ITGA6, NCLN, CELSR2, EXT1, LMBRD1, ADGRG6, ARSB, CHL1, PLAU, LAMP2, ENPP4, EXTL2, TNR, GPR107, PEMT, TCTN2, IL6ST, TTYH3, SV2A, SMO, RFNG, HSPA13, CSF2RA, ITGAV, LAMC1, FLRT2, POGLUT3, ELFN1, SEMA4D, CRELD2, TIMP1, IGSF3, LRP10, S1PR2, CPVL, THSD1, ICAM1, IFNGR1, NEU1, ANPEP, ICAM5, TM2D1, FAM234A, CLCN5, YIPF3, ITGA4, EOGT, GRIA2, ATRN, MFAP5, PLXNA1, SCN1B, BTD, GANAB, NCSTN, SEMA3D, TPBG, ALCAM, SEMA3C, TSPAN4, FAS, NUP210, FOLR1, TMED9, CNTN1, HPSE, OPCML, INHBB, SLC12A9, SLC9A7, PCDHA6, IL17RA, SGCE, MET, MSLN, SEMA4C, CLPTM1, GLT8D1, NECTIN1, HYOU1, HLA-A, LSAMP, SEMA4F, GLB1, MICA, PRCP, EMC10, PRNP, SERPINH1, ADRA2C, IL4R, LAYN, ITGB5, PODXL, SLC2A4, LGALS3BP, IGF2R, TMEM245, DSC3, NAGA, FGFRL1, APMAP, LRP4, LRP11, GLA, LAMA5, EFCAB14, PON1, PLOD1, MGAT4B, SSR2, PCDHGB5, IL36R, CTSB, PTPRM, CELSR1, PLPP1, TM9SF3, WFS1, ENTPD7, CLPTM1L, OLFML3, PIEZO1, EGFR, PTPRK, SUSD1, POFUT2, SLITRK4, CCDC126, ICAM2, LRPAP1, TNFRSF1A, ELFN2, F3, PPT1, EXTL3, ACVR1, SLC43A3, ITFG1, CHST3, FAM171A2, WNT5B, KIAA1549, P3H2, MPPE1, THBS1, PTK7, S1PR1, SORT1, L1CAM, ECE1, BCAM, POGLUT1, IKBIP, HEG1, PRSS21, TOR1B, GLMP, TXNDC15, NOG, DPP7, CDH2, CCDC80, FUCA2, SLC4A2, LRIG2, SERINC3, P4HA1, CTSL, SPINT2, ITGA2, ADGRL1, HSP90B1, THBS3, KIRREL1, ITGA5, RPN2, DNASE2, JAG2, KCNC1, SMPDL3B, CHRDL1, GPR161, B3GALT6, FZD4, CTSC, P2RX4, FRRS1, GINM1, LRP5, SEMA4B, EMP1, PTPRS, ITPR1, PLOD3, BST2, FBN2, MASP1, GALNT18, PRSS23, COL6A3, DPY19L4, SUMF1, PTPRD, TSPAN13, PANX1, GNS, TMEM106C, NAAA, EPCAM, FSTL1, DSC2, B3GNT2, INSR, B4GALT3

Column: oncotarget-08-13413-s004.xlsx-OVC-Exp_1-Gene_names
Caption: (Supplementary Table 2). The similar results were also obtained from OVCAR8 and NCI/ADR-RES cells (**Supplementary Tables 3**)
Genes (459): BSCL2, MAN2B2, STT3B, CLN5, SLC2A4, MSLN, MINPP1, FGFRL1, RYK, CSPG4, ATP1B1, KIRREL1, CHST12, IGSF3, ICAM5, PODXL, SEMA4C, EFCAB14, C19orf38, CD274, SPPL2A, LRP8, APLP2, TPP1, B3GALNT1, SLC4A7, SLC39A14, CD44, DCBLD1, CD40, LDLR, FKRP, LRP11, VASN, LY6K, NCAM1, LMBRD1, TXNDC11, SLC7A1, ATP6V0E1, LAMP1, PTPRM, TFPI2, FBN2, ITGA3, PPT1, PLAU, CRIM1, NECTIN1, ANTXR1, ACVR1, ELFN2, ATP6V0E2, TMEM67, HHIPL1, CPQ, CLDND1, MME, SORT1, NCAM2, ICAM2, ENTPD7, SLC2A1, NCR3LG1, GPR161, FAM234A, LGALS3BP, PLXND1, ERO1A, SEMA3D, VSIG10, PIEZO1, CEMIP2, KIAA1549, TOR1B, HEG1, CLPTM1, TMEM248, EFNB1, PTK7, CHRDL1, PEMT, SLCO3A1, CDC50A, SUSD5, CADM4, UGT8, HSPG2, SUN2, FLT4, NAGLU, IGF2R, SGCE, CADM1, LRIG2, PLOD1, MRC2, CD46, SUSD1, TMEM106C, L1CAM, PCDHA12, HSP90B1, TMEM181, POMT2, SIAE, STIM1, FAM171A2, GLA, TOR2A, CELSR3, PRG4, LAMB1, ITGAV, CRTAP, EMB, TMEM179B, ATP6V0A2, CD59, NTRK2, CD55, SLC12A2, RFNG, GUSB, CHST7, ACP2, GFRA1, SLC8B1, MET, EFNB2, ITGA5, ADAM19, IL6ST, PTGFRN, RPN2, TWSG1, SLC9A7, NPC1, SLC46A1, EMC10, OSMR, NOG, IGFBP3, MASP1, C1RL, CPD, ADGRG2, TM2D1, P4HA1, IGSF8, POGLUT2, ITFG1, DAG1, POGLUT3, SLC15A4, ADAM9, FAS, GBA1, LAMA5, ITGB5, CD47, MICB, NBL1, POFUT3, PSAP, PLVAP, SEMA4D, CLCN5, CREG1, CDH2, NUP210, DSC2, NCSTN, PRNP, FAT1, TENM3, IKBIP, GPM6A, ADAMTSL4, TFRC, BTD, NT5E, FBN1, CTSL, INSR, SLC1A4, S1PR1, PCDHA6, CHL1, HAPLN1, SPRING1, SLC29A1, ADGRL1, LRPAP1, LAMA1, SYPL1, BCAM, OLFML3, GNPTAB, PODXL2, FUCA2, LRP5, ERBB2, BST1, TNC, SEMA3C, NRCAM, HEXA, GLMP, AGRN, M6PR, ADAM10, ITGB2, GGH, EXT1, HLA-DRB1, PACC1, SDK1, COL6A2, SEL1L, SEMA7A, SV2B, ITGB1, CHST3, LAMP3, SLC43A3, ALCAM, OSTM1, FSTL1, PVR, ITPR1, TMEM87A, BTN2A1, SLC12A5, EXT2, POGLUT1, DPP7, OGN, SEMA3F, GINM1, APP, FKBP10, TSPAN9, TPBG, ITGA1, ATF6, MGAT5, TTYH3, LAMC1, NAGA, KCNC1, F3, CHST10, F2R, TXNDC15, IL7R, PCYOX1, P3H2, DSG2, GALNS, MYORG, TSPAN3, RNF149, SSR1, SV2A, TMEM9, PLOD3, PTTG1IP, TSPAN31, TSPAN15, ASAH1, CXADR, CLCN2, FOLR1, HRH1, PLTP, TM2D3, FKBP14, IL36R, LRP1, IFNGR1, PTPRF, LAMB2, ECE1, CADM2, EMP3, ITGA4, TIMP1, SEL1L3, ABCA2, SLC39A6, LAMP2, PLAUR, CD151, JKAMP, B3GNT2, SUCO, ADCY9, BPNT2, CCDC80, DSC3, DNASE2, ICAM1, IGDCC4, ERVMER34-1, GNS, CSF2RA, BSG, ELFN1, PLXNA3, AXL, CACNA2D1, TNR, LSAMP, LIPA, CD82, IFNAR1, PLAT, SMPDL3B, CD58, TMEM245, EPHA2, ENPP4, LRRC8A, ITGA2, WNT5B, IGSF1, LAYN, EMC1, TMED9, LNPEP, ITGA6, TGFB1, PGAP6, PRSS23, CHPF2, MAN2A1, MICA, ATF6B, TM9SF3, CALU, FLRT2, GOLM1, MCAM, PANX1, SERPINE2, EXTL3, SCN1B, CNNM2, GPR107, FGFR4, HYOU1, CD276, SCARB1, IGF1R, HS2ST1, HGSNAT, SLC3A2, SCARB2, ACVR2A, C1orf159, CELSR1, CDH4, SLC44A2, NAAA, EFNA5, CNTNAP1, ADGRG6, CNNM4, PRCP, ADAM17, EMP1, GLB1, TSPAN4, SLC6A17, PIGS, FKBP9, MRGPRF, GALNT18, CTSV, PLXNB2, PPP2R3B, PLPP1, SLC6A8, CLPTM1L, ERBB3, MELTF, PTPRS, FN1, CDH13, ANPEP, ANGPTL4, CD109, ENG, ATP6V0A1, FGFR1, PRKCSH, CACNA2D2, GPC1, SCARA3, PTPRJ, PCDHGB5, STT3A, EGFR, PLD3, HLA-A, LGMN, ACTB, CRELD2, NOTCH1, APMAP, MAN2B1, HSPA13, ITGB8, COL12A1, SIL1, CTSC, B4GALT3, P2RX4, SEZ6L2, BST2, LRRC8E, CD63, THBS1, CTSF, ATRN, FRRS1, RXYLT1, NEO1, CLMP, MPZL1, PLOD2, FMOD, THSD1, TMEM131, PTPRG, GLT8D1, CPVL, NECTIN3, TOR4A, COL6A1, MERTK, GAA, NEU1, B3GLCT, LTBP4, TSPAN13, GXYLT1, PLXNA1, TTC17, ATP1B3, SLC39A10, LMF2, SCARF2, SEZ6L, PLBD2, SLC6A15, PIP, SLC12A9

Column: oncotarget-08-13413-s004.xlsx-OVC-Exp_2-Gene_names
Caption: (Supplementary Table 2). The similar results were also obtained from OVCAR8 and NCI/ADR-RES cells (**Supplementary Tables 3**)
Genes (550): PTPRF, ENPP1, LY6K, MICB, HEG1, CLN5, MPZL1, IFNGR1, MCAM, TLR3, DSC2, TSPAN13, LTBP4, FOXRED2, ERBB3, GGH, IGFBP3, CD274, SORT1, SPPL2A, ARSB, TGOLN2, LAMB3, SELENON, NOP56, PSAP, FKBP9, TACSTD2, NCSTN, SUSD5, SSR2, BTD, EXT2, CLU, CTBS, SEL1L3, CCDC126, BMP1, MYORG, FUCA2, GXYLT1, CEMIP2, CNTN1, ICAM2, PLPP1, TMED4, STT3A, B3GNT2, TXNDC15, F2R, OSTM1, LMBRD1, ANPEP, TXNDC11, BST1, PLBD2, ROBO1, PCDHA6, PODXL, CACNA2D1, GRN, PIP, TM2D3, SLC9D1, HSPG2, COLGALT2, ERVMER34-1, POGLUT2, INHBB, ALCAM, PCDH7, PLXNA3, PTPRD, GUSB, PLAT, NUP210, C19orf38, NAGA, RXYLT1, CSF2RA, TPBG, SLC2A13, CHST12, ITGB8, B3GALT6, CHRDL1, GPC1, TMUB1, SIAE, CTSF, ABCA3, TTYH3, PVR, EFNA4, FAT1, CD47, ITGA1, CPA4, CD151, NRCAM, EMC1, VASN, C1orf159, PTPRS, ATP1B3, POGLUT1, HLA-DPB1, HSPA13, CPVL, CDH2, CD70, SEMA4B, ELFN2, ADCY9, EMP1, ADGRG6, INSR, CD276, FZD9, GFRA1, COCH, CHST6, IGDCC4, PLAUR, ATF6, PIGS, PIEZO1, MRGPRF, TNR, ITGA3, PEMT, CD82, SLC15A4, CREG1, F11, SLC8B1, MAN2A1, SCARB2, ADAM9, CTSV, HEXA, ECE1, TMEM106B, SLC2A1, SUSD1, TMEM248, ITGB5, GBA1, NEGR1, PLXND1, S1PR1, ITGA6, SLCO3A1, APLP2, ERBB2, M6PR, ICAM1, FOLR1, SEMA4C, ASPH, SLC23A2, STIM1, MST1R, POMT2, LAYN, GGT7, PANX1, OPCML, PLOD3, LRP5, MAN2B1, GANAB, PTGFRN, CLPTM1L, PCDHA12, SCARA3, EFCAB14, L1CAM, TYRO3, APP, MME, GRIA2, FBN1, SERPINE2, CLIC1, GLT8D1, ATP6V0E1, EOGT, GPM6A, OGN, CELSR3, SERPINH1, FKRP, SEMA3C, IKBIP, ACVR2A, FKBP10, NTRK2, NTN1, TM9SF3, ESCO1, LIPA, KIAA1549, SCN1B, PDGFRB, ENPP4, OLFML3, EFNA5, FSTL1, CD109, LRPAP1, LRP11, SLC1A5, ATP6V0A1, APMAP, FAM171A2, ADAM19, ADAM15, ADAM10, FBLN7, PRSS23, TPP1, PLOD1, ATRN, SEZ6L2, TOR1AIP2, SDK1, SLC4A2, TMEM179B, ITGA5, TGFB1, CSPG4, TMEM87A, LOX, PTPRJ, SEMA7A, BTN2A1, LAMP1, TSPAN9, GNS, ADGRL2, HYAL2, SLC11A2, PTPRK, SPRING1, FAT4, ITGA2, ERO1B, SCARF2, GDPD5, CCDC80, CLCN5, TFPI2, TSPAN15, CHPF2, PCDH9, CNNM4, PCDHGB5, CDC50A, TNFRSF1A, HPSE, BST2, LGALS3BP, PLA2G15, PGAP6, IL6ST, ANGPTL4, ENG, GLMP, CD55, RNF149, IL7R, CANT1, FGFRL1, LNPEP, CTSB, EFNB1, SCAP, PRCP, F3, LAMC1, DSG2, CD40, RFNG, EPHA2, TOR2A, SYPL1, COLGALT1, COL6A2, CD59, SEMA4F, CTSL, ABCC1, RPN2, ASAH1, POFUT2, IGSF3, C1RL, DKK3, FKBP14, HRH1, SGCE, B3GLCT, AXL, DAG1, ATP1B1, HGSNAT, MSLN, MET, EGFR, PLBD1, CPM, PLXNB2, LRP8, BPNT2, PRNP, TNC, LRP4, TMED9, PLTP, NAGLU, TM2D1, SUN2, EMC10, OSMR, LPL, MICA, SEL1L, SEMA3F, SLC2A4, SLC39A14, NOTCH1, CPZ, SLC6A17, TSPAN4, IGF2R, SLITRK4, CD46, LY75, NEU1, LRP1, TOR4A, UGGT2, PTK7, UGT8, LRRC8E, ITGA4, LAMB2, COL6A3, LGMN, TMTC3, FAS, COL12A1, IGSF1, CD63, SLC29A1, ST3GAL4, CADM2, ENTPD7, PODXL2, HS2ST1, PRSS21, EPHB3, HS6ST2, NT5E, BMPR2, MAN2B2, FMOD, SLC44A2, ACE, CRTAP, NCAM1, LMF2, TIMP1, EXTL3, PRKCSH, POFUT4, LDLR, CNNM2, FLT4, SLC12A5, HLA-A, IL4R, P4HA1, SEMA3E, FGFR1, PLXNA1, AMIGO1, SPINT2, B4GALT6, IGSF8, EPHB1, NPR3, SLC1A4, ADGRG2, CTSD, CHST3, MERTK, GLA, ADAMTSL3, CD44, RYK, TTC17, HHIPL1, LAMA1, EPCAM, ADRA2C, LPAR3, SLC9A7, TMEM181, SV2A, LRIG2, ARSD, FZD4, CALU, GOLM1, PLVAP, FGFR3, CNTNAP1, NCAM2, ICAM5, PTPRG, LAMA5, POGLUT3, LAMP2, SIL1, ITGAV, TMEM131, ITGB2, DCBLD1, SLC7A1, TXNDC16, SLC4A7, LAMP3, PTTG1IP, IL36R, CHSY1, ADAM17, SLC43A3, CADM1, P3H2, CPD, TSPAN3, TENM3, SUMF1, CLDND1, BGN, CPQ, SORCS2, BCAM, EFNB2, ATF6B, GNPTAB, BSG, ICOSLG, SV2B, KIRREL1, HLA-DRB1, P3H1, NECTIN1, STT3B, ACP2, PCYOX1, CADM4, CRELD2, EMP3, FBN2, A4GALT, GPR161, TSPAN31, NCR3LG1, CHST7, ITGB1, MCOLN1, HSP90B1, COL6A1, DSC3, MRC2, TMEM67, YIPF3, ERO1A, THBS1, FAM234A, ADGRL1, NOG, PLXNB3, THSD1, SLC39A6, PLOD2, CELSR1, PTPRM, P3H4, PPT1, GPR107, SLC39A10, PTPRA, SLC26A2, ATP6V0E2, HYOU1, CRIM1, TMEM9, LRRC8A, IGF1R, FN1, PON1, GAA, MFAP5, NECTIN3, SLC3A2, SLC6A8, NPC1, EPHB2, SMO, TMEM245, NEO1, TFRC, MELTF, TWSG1, SCARB1, B4GALT3, CDH13, ANTXR1, LRP10, TSPAN6, DNASE2, ATP6V0A2, DPP7, NAAA, GLB1, SMPDL3B, MINPP1, MBTPS1, POFUT3, SSR1, SLC12A9, ADAMTSL4, LSAMP, PLXNB1, SERINC3, SLIT3, EXT1, LAMB1, CTSC, SLC46A1, CDH4, SLC12A2, IFNAR1, TCTN2, CLMP, S1PR2

Column: oncotarget-08-13413-s004.xlsx-OVC-Exp_3-Gene_names
Caption: (Supplementary Table 2). The similar results were also obtained from OVCAR8 and NCI/ADR-RES cells (**Supplementary Tables 3**)
Genes (491): SLC15A4, ALCAM, TSPAN13, MCOLN1, CELSR3, GPC1, LDLR, PCDH7, PRNP, MAN2B1, LAMP2, LAMP1, NCAM1, EGFR, ENTPD7, VASN, ATP6V0A2, HGSNAT, GPR107, GGH, MYORG, MERTK, IKBIP, CLMP, CTSV, SCARF2, DSC2, ADGRG6, F3, CD276, SLC12A2, PTPRF, FAM234A, LIPA, FN1, IGSF3, NT5E, CPD, PLOD3, TXNDC15, IL7R, ITGB1, CACNA2D1, AXL, L1CAM, OGN, SLC36A4, LSAMP, ITGB5, PLTP, PTK7, EPHA2, SLC39A14, BTD, SLC12A5, IL36R, NOP56, TMEM245, ADAM10, ICOSLG, GAA, MINPP1, ICAM5, ELFN1, SEL1L3, TLR3, ADAMTSL3, SLC44A2, EXTL2, BMP1, B3GLCT, SDK1, M6PR, JAM2, LAMB1, SLC43A3, UGT8, TFPI2, CD55, PLXNA3, FOLR1, TMED9, LY75, ERBB3, CHST6, HSPG2, LRIG2, HS2ST1, ABCA2, ATP6V0E1, PLAUR, RXYLT1, LTBP4, SEL1L, ST3GAL4, MET, LRPAP1, PRKCSH, MBTPS1, CD40, FLT4, ENPP1, CADM2, CD70, HLA-DPB1, CEMIP2, PLBD2, SEMA3E, TOR4A, MSLN, CHST7, HEG1, FUCA2, CLU, LAMC1, B3GNT2, SLC4A2, SEZ6L2, PGAP6, CD63, CTSD, SEMA3C, CHST12, EOGT, PLPP1, ITGA6, LMBRD1, DKK3, ADAM17, DAG1, SPRING1, TM9SF3, CLDND1, FSTL1, NOG, SLC29A1, FRRS1, LNPEP, NPC1, TMEM9, IFNGR1, PRSS23, POMT2, ITGAV, DSC3, HHIPL1, CTSF, POGLUT2, PTPRS, MCAM, MAN2B2, CNTNAP1, FKBP9, LPAR3, TMEM181, LMF2, CCDC80, ATP1B1, CNTN1, ANTXR1, ENG, EXT2, C19orf38, PODXL2, MAN2A1, PTPRK, LRP1, TM2D3, HEXA, B4GALT6, HYAL2, SORT1, LY6K, C1orf159, FKBP14, FBN2, CLPTM1, ANO6, LGALS3BP, ERVMER34-1, CLCN5, ADAMTSL4, FKRP, DCBLD1, ROBO1, SLC23A2, CPE, SLC2A1, CD59, TWSG1, TMUB1, GINM1, ICAM2, S1PR3, CPZ, FBN1, PTTG1IP, GLMP, POFUT3, SEMA3F, WNT5B, CD46, SCARB1, MRC2, SLC8B1, ASAH1, SCAP, BTN2A1, ADGRL2, PLBD1, SV2A, NAGLU, SLC39A6, CPM, LRRC8A, SGCB, CTSL, DNASE2, NCLN, SGCE, PON1, TMEM131, TSPAN3, GUSB, GLB1, COL12A1, F2R, POGLUT1, TSPAN15, ATP1B3, HSPA13, FAM171A2, ARSB, GBA1, CRIM1, ICAM1, ITGA5, AMIGO1, ATP6V0A1, CANT1, CXADR, IGDCC4, PODXL, SIAE, SLC46A1, PLXNB2, FGFR1, TFRC, STT3B, P4HA1, SUMF1, POGLUT3, FSTL3, CNNM2, TMEM87A, PLAT, SSR2, IGF2R, EPHB1, WFS1, EPHB4, ERBB2, SLCO3A1, JAG2, HSP90B1, LAMP3, GALNS, TOR1AIP2, CHRDL1, ITGA3, ACVR1, EFCAB14, KIRREL1, SPPL2A, CD47, ASPH, EMC1, SUN2, PLXNB1, SEMA4C, APP, DISP1, SMPDL3B, HLA-A, CELSR1, LRP5, ACP2, GXYLT1, NCSTN, NOTCH1, COL6A2, SLCO4A1, SPPL2B, LPL, PTPRJ, HRH1, ADAM19, CRELD2, PLOD2, ELFN2, PCDHA5, MEGF8, MGAT4B, PPT1, APMAP, FKBP10, TSPAN4, PLVAP, MICA, LAMB2, ANGPTL4, EMP3, CREG1, ATF6B, NCAM2, TMEM248, FMOD, LGMN, RFNG, NECTIN1, TMEM132A, TPCN1, CHST3, CD58, SSR1, PCDHA6, PCDHA12, NEO1, CPQ, CNNM4, CADM1, PIEZO1, SLC11A2, APLP2, ACE, SEMA7A, SLC4A7, HLA-DRB1, PLXNA1, EXTL3, GPR161, TTC17, NCR3LG1, STIM1, CNNM3, ACVR2A, BST2, SLC1A4, SIL1, SERPINE2, DPY19L4, THBS3, PLA2G15, SUSD1, NPR3, OLFML3, CLN5, ERO1A, TMEM179B, EFNB1, CDC50A, TM2D1, PTPRM, CD109, NAGA, ECE1, IGFBP3, SPINT2, PCYOX1, NUP210, CDH2, SLC3A2, BST1, PLXND1, SLC6A8, INSR, MICB, EMP1, PANX1, MGAT5, ACHE, COLGALT2, B4GALT3, TPP1, MELTF, IL6ST, OSMR, GLT8D1, TSPAN9, TOR1B, GOLM1, CDH13, SV2B, LAYN, GFRA1, CSF2RA, PEMT, TYRO3, TXNDC11, TNC, TIMP1, PVR, SLC7A1, THSD1, MPZL1, IGSF1, PRCP, SMO, IL17RA, HYOU1, ITGA1, CRTAP, RPN2, ADGRG2, CD151, LRP11, IL4R, ATP6AP1, SLC9D1, FAT1, ITGA4, PCDHGB5, SCARB2, EFNA5, STT3A, THBS1, IGF1R, UGGT2, LAMA5, TTYH3, ADCY9, PTPRD, TGFB1, ENPP4, ANPEP, TMED4, MFAP5, AGRN, B3GALT6, GDPD5, GNPTAB, FGFRL1, PSAP, CELSR2, SLC9A7, PIGS, BSG, MPPE1, LRP12, F11R, CD44, EXT1, CTSC, NEU1, DSG2, CD274, CPVL, TSPAN6, PLOD1, LAMA1, RYK, MST1R, NTRK2, SEMA4B, LRRC8E, GNS, CSPG4, TPBG, BCAM, EPHB2, MME, ITGB2, SYPL1, OSTM1, HLA-C, TXNDC16, PTGFRN, FBLN7, RNF149, ATRN, LOX, CALU, FAS, GLA, SLC12A9, ADAM15, IFNAR1, SEMA4D, DPP7, CD82, CHPF2

Column: oncotarget-08-13413-s004.xlsx-ADR-1291_SITES-Total-Gene_names
Caption: (Supplementary Table 2). The similar results were also obtained from OVCAR8 and NCI/ADR-RES cells (**Supplementary Tables 3**)
Genes (638): SMPD1, CPE, COL12A1, TXNDC15, ACE, EPHB1, FLT4, PTTG1IP, TFRC, PLXND1, PODXL2, PRSS23, APLP1, EMC1, P3H1, ADCY9, TPCN1, SLC12A5, BGN, ICOSLG, OGFOD3, TMEM67, FMOD, ADRA2C, CHSY1, ACVR2A, CLU, NTN1, SPINT2, TWSG1, SLCO4C1, TMEM63C, EXTL3, TMED4, ATG9A, PGAP6, EXT2, S1PR2, SEL1L3, P4HTM, TMEM106B, LRP8, HS2ST1, EPHB2, PLXNB1, GAA, LY75, IL6ST, OS9, MME, TMUB1, BST1, TMEM106C, GXYLT1, ATP6V0E1, ATF6B, LRP1, SLC26A2, ANTXR1, CD44, SLIT2, RTN4RL1, MPZL2, IGFBPL1, LRIG2, SLC39A6, SLC12A2, SEMA4C, LOX, PLBD1, CLPTM1, EXT1, TFPI2, CDH4, FKBP10, PON1, FAM234A, CLN5, IL36R, RCN1, PTGFRN, LAMA4, ITGA1, NOG, MRGPRF, CLCN5, PODXL, NCSTN, OPCML, SLC2A1, CD63, TM2D3, FUCA1, LRRC15, IL13RA1, TIMP1, CD40, CRTAP, SUSD1, STT3B, F11R, EFNA3, PPT1, MICB, PLAUR, MAN2A1, LNPEP, LRPAP1, CD109, P4HA1, PPM1L, CRIM1, BSCL2, SLC36A4, ATP1B1, B3GALT6, SUCO, TMEM131, IGF2R, CNNM3, LAMP2, NPC1, SLC6A17, PTPRM, ENG, IGSF1, MGAT5, ATP6V0A1, ADAMTSL4, OGN, PANX1, LRRC8A, CD82, SCARB1, CLMP, ITGB5, CD47, SV2B, CELSR2, CALU, GPR161, PTPRJ, ADAM10, GLRB, FAP, ASAH1, SEMA3E, FAS, LY6K, CHST12, ELFN1, SYPL1, ITGA6, POFUT3, PDIA3, CEMIP2, JAG2, CPM, CTSC, WNT5A, SUSD2, PSG5, LAMB3, MPZL1, BMP1, TPBG, LDLR, BTN2A1, CTSV, CCDC126, SGCE, INSR, CD83, GPNMB, NOTCH1, EFNB2, SLC2A13, POFUT2, ATF6, ATP1B3, GALNT11, PIGN, NT5E, VIPR1, IGDCC4, CHST11, HLA-B, B3GNT2, SLC11A2, CPD, SORT1, POMT2, NUP210, LTBP2, IGF1R, GLA, EFNB3, CD276, FAM174A, SDK1, SLC7A1, GPC3, ENPP4, TOR2A, SLC39A14, CD55, ICAM2, SLCO4A1, RNF13, TOR1B, MYORG, LTBP4, TPP1, CACNA2D1, TOR4A, LRP5, FSTL1, SIAE, SEMA7A, NEGR1, ANO6, OSTM1, HYAL2, GLG1, PCDHA12, EOGT, MELTF, SLC39A10, MFAP5, HGSNAT, CPVL, L1CAM, CDH3, HHIPL1, WFS1, SLC9A7, IFNAR1, SLC6A8, CD59, MILR1, PIEZO1, LSAMP, PLD3, NTRK2, PSG9, FOLR1, TMTC3, ADAMTS3, HEXA, CD164, FAM171A2, ADGRG1, ATP6V0E2, TMED9, GNS, SSR1, SLC6A15, ERBB2, ATP6AP1, STT3A, DSC3, TSPAN3, RFNG, GPR107, HLA-DRB1, SEMA3C, LAMB2, ITGA4, FAT1, PLAT, CTSF, TMEM179B, PLOD1, IGFBP3, TMEM181, GGT7, ADGRL2, TMEM87A, ZNF521, DSC2, NAAA, APMAP, ERVMER34-1, MRC2, ALG9, NCLN, KIAA1549, COLGALT1, SLC3A2, FKRP, PTPRK, ARSD, TNFRSF8, SERPINH1, PLTP, SLC23A2, CLDND1, TSPAN4, SLC44A2, MGAT4B, LAMA1, ADGRL1, TNFRSF1A, GALNS, C1orf159, ALPL, MPPE1, GPC1, CTSH, IKBIP, LPL, PCYOX1, EPCAM, FKBP14, ABCB1, A4GALT, JKAMP, P3H2, TXNDC11, CTSD, WDR81, CANT1, GGCX, SLC46A1, ADAM15, LAMP1, SUMF1, PCDHA6, CNTNAP1, CHST3, UGGT2, ITGB1, SEZ6L2, SLC4A7, B4GALT6, SUN1, CHPF2, CRELD2, COCH, KIRREL1, TSPAN13, CLCN2, NRCAM, FAT4, F3, NAGA, LAMC1, SUN2, MERTK, SCARB2, SPPL2A, MFGE8, TM9SF3, NAGLU, LGALS3BP, RYK, CELSR3, CD58, ECM1, TTYH3, THBS3, HLA-C, PRNP, SERPING1, TTC17, HSPG2, FAM174B, CTSA, DCBLD1, BCAM, RNF149, ADAMTSL3, PBXIP1, M6PR, VSIR, TSPAN15, EPHB3, CHST10, ATRN, DKK3, TNR, SLC12A6, PTPRF, BST2, TSPAN9, MBTPS1, SPPL2B, SV2A, THBS1, PSAP, CSPG4, CHRDL1, PLXNA1, SLC2A4, CPQ, CPZ, SLC15A4, LGMN, HEG1, IGSF3, FGFR3, MEGF8, PVR, GNPTAB, HSP90B1, SORCS2, PEMT, CADM4, UGT8, PLPP1, MSLN, SUSD5, PLVAP, CHST6, NEO1, CDH2, CNNM2, EGFR, FNDC10, ITGA2, HS6ST2, SLC12A9, SERINC3, PCDHGB5, LRP12, SSR2, CXADR, ECE1, NAGPA, TM2D1, CHRNA5, CSF2RA, NCR3LG1, SLC22A5, SHISA9, NECTIN3, ADAM9, PIP, EMP1, TOR1A, PCDHGA3, IL7R, SPRING1, GPR176, PRCP, GRN, FRRS1, BSG, LAYN, BTD, RXYLT1, CHST4, NEU1, CNNM4, PIGS, TOR1AIP2, HSPA13, LRP11, LRP4, HYOU1, SLCO3A1, ITGA3, CADM2, ACP2, LAMA5, SGCB, TSPAN31, ALCAM, C19orf38, SCARF2, ICAM1, SEL1L, SEMA4B, LIPA, TINAGL1, ANPEP, SEMA3F, CADM1, TLR3, CPA4, COL6A2, TFPI, NRP1, FN1, SMO, ITGB8, SLC1A5, ANGPTL4, FKBP9, GANAB, POGLUT1, CD70, B4GALT5, MET, POGLUT3, MST1R, BPNT2, LRRC4B, LAMP3, SEMA3D, MAN2B1, GCNT1, NECTIN1, ADAM17, IL17RA, HRH1, AXL, ROBO1, CCDC80, B4GALT3, ADAM19, GUSB, ABCC5, COLGALT2, QSOX2, NID2, IGSF8, FZD9, GLMP, NBL1, TMEM245, FBN1, SLC8B1, SLC4A2, S1PR1, DNER, EMB, INHBB, EFNB1, MAN2A2, POGLUT2, ITGAV, PTK7, ABCA3, VASN, IFNGR1, TMEM248, SLC29A1, OSMR, ERBB3, GREM1, CTSL, TACSTD2, NCAM1, SMPDL3B, FGFRL1, GLT8D1, C11orf24, DNASE2, ITFG1, GGH, TXNDC16, WNT10B, MINPP1, GOLM1, MAN2B2, ACTB, PRKCSH, SLC12A7, SLC43A3, B3GLCT, LMBRD1, MCAM, PTPRS, EPHA2, IL31RA, ST6GALNAC4, FAM171A1, EMP3, ITGA5, LAMB1, SCAP, NCAM2, CILP, CDC50A, ADGRG2, APP, PLBD2, COL6A1, ICAM5, LRP10, CD46, PLXNB2, CD151, BMPR2, MCOLN1, DAG1, ADGRG6, SEMA4D, CREB3L2, GLB1, SIL1, STIM1, DSG2, ATP6V0A2, PLXNA3, PLOD3, DPP7, HPSE, FGFR1, CHST7, TNC, PLOD2, FUCA2, CD274, APLP2, F2R, TGFB1, GBA1, HLA-A, ELFN2, P2RX4, WNT5B, SLITRK4, CEACAM1, PNPLA6, TRHDE, ERO1A, ST3GAL4, ERO1B, EFCAB14, CELSR1, SLC1A4, GFRA1, FBN2, RPN2, RTN4R, PON2, TMEM9, SLIT3, TSPAN6, ARSB, EFNA5, MICA, NOP56, PTPRD, CREG1, SERPINE2

Column: oncotarget-08-13413-s004.xlsx-ADR-Exp_1-Gene_names
Caption: (Supplementary Table 2). The similar results were also obtained from OVCAR8 and NCI/ADR-RES cells (**Supplementary Tables 3**)
Genes (450): TSPAN13, ICAM2, S1PR1, LIPA, SEL1L, PTPRF, FN1, CNNM4, CD151, SLC29A1, LAMP1, LAMC1, BST2, CXADR, CD276, SERINC3, BST1, CLN5, SEMA4B, GBA1, S1PR2, TMTC3, HSPA13, MELTF, PLXNA3, SEMA3D, CD63, EXT1, LAMA5, DCBLD1, ITGAV, MGAT5, LMBRD1, ERBB3, NECTIN1, LPL, RXYLT1, VASN, SIL1, ATP6AP1, STT3B, LAMA1, SORT1, IKBIP, NTN1, MSLN, FKBP7, SSR2, P4HA1, CHST11, TWSG1, MAN2A1, TNFRSF1A, SERPINH1, SEMA4C, RNF149, COL6A1, FRRS1, CD59, GGH, POGLUT3, MPPE1, ENG, OS9, B3GALT6, ST3GAL4, MCAM, SLC6A17, SEMA7A, PLOD2, HSP90B1, SERPING1, CTSC, PPT1, TXNDC16, GLT8D1, SPINT2, ATP1B3, TSPAN3, SLC44A2, GLMP, EMB, TMEM67, SEMA3E, NPC1, SLC2A13, COL12A1, EOGT, HS2ST1, SLC26A2, TNC, SLCO3A1, PTPRJ, PCYOX1, IGF2R, ADAM19, IL17RA, ERO1A, SERPINE2, IGSF1, ABCB1, SLC36A4, PTTG1IP, EPHB1, CD109, PBXIP1, SYPL1, CHST6, TPBG, LNPEP, NOTCH1, MILR1, TMEM131, MPZL2, ADAM15, CLCN2, F3, ELFN2, SLC9A7, RTN4RL1, GLRB, CPVL, ITGB8, M6PR, ADAMTSL3, CPM, LGMN, TPCN1, PSG5, SLC4A7, HEG1, CSF2RA, CHST3, ICAM1, PTPRS, ACVR2A, B3GNT2, ANPEP, NCR3LG1, IFNGR1, ITGA6, OSMR, SLC12A2, CLCN5, TMEM9, WNT10B, ADAMTSL4, HGSNAT, RTN4R, TSPAN6, ACTB, CD58, GPNMB, ERBB2, IGDCC4, PLBD1, NUP210, CNTNAP1, LRP1, UGT8, ITGB1, CPD, SMPDL3B, CLDND1, CD40, CRIM1, SLC43A3, PSAP, SLC4A2, ATRN, ICAM5, CALU, PLTP, ASAH1, CTSH, GUSB, GPR107, SLC2A1, MAN2B2, PLD3, EFNB1, SV2A, EFNA5, CD82, EFCAB14, TFPI2, CD47, SCARB2, LRP4, SUN1, SEMA3C, MME, F2R, NID2, IL36R, PRNP, IGSF3, MFAP5, OSTM1, NAGA, NCSTN, EXTL3, ELFN1, TFPI, PNPLA6, SLC7A1, CRELD2, THBS1, CSPG4, PLXNA1, PGAP6, GGT7, APP, CHST4, POFUT3, ERVMER34-1, MBTPS1, ECM1, FAM234A, MRC2, ANTXR1, PSG9, FGFRL1, GAA, CHST12, ATF6, COCH, PEMT, PLOD3, SEZ6L2, CRTAP, OPCML, THBS3, TSPAN9, DNASE2, LRRC4B, POMT2, CANT1, CREB3L2, SLC6A15, TM2D3, RYK, TMEM245, MAN2B1, PTK7, PODXL, ADGRL2, INSR, CADM2, PDIA3, GXYLT1, ALG9, FAP, APMAP, MET, GOLM1, HSPG2, ITGA4, IL6ST, PIGN, FSTL1, LSAMP, B4GALT3, FKBP14, SLC12A9, GNS, NOP56, L1CAM, PLAT, AXL, HEXA, EMC1, FAM174B, EPHA2, TOR1A, RFNG, FKRP, IGFBP3, C11orf24, EPHB2, MICA, STT3A, SCAP, CHST10, FUCA1, PVR, WNT5B, EXT2, CHRDL1, TXNDC11, CD44, FBN2, CPE, GPC1, ANGPTL4, ITGA1, ATP1B1, BTD, TMEM181, SLC6A8, ENPP4, NAAA, SLC3A2, SV2B, SLC12A6, PODXL2, HLA-A, NEO1, ADAM17, SLC39A6, TXNDC15, ACP2, TSPAN15, CLMP, SIAE, GRN, LAMA4, EMP3, CLPTM1, PLBD2, NT5E, CD274, CDH2, PTPRK, PLOD1, APLP2, PLPP1, ANO6, TOR1B, SLC46A1, CADM4, PCDHA12, CD46, EMP1, PLXNB1, TIMP1, CREG1, DSG2, SEMA3F, PIGS, TSPAN4, TMEM63C, P3H1, LAYN, BSG, CACNA2D1, SGCB, SLC1A4, ERO1B, GLB1, ALCAM, FGFR1, GPR161, TFRC, HRH1, ATP6V0E1, GREM1, PTPRM, ICOSLG, ADCY9, ADGRG6, TM2D1, LY6K, PIEZO1, IFNAR1, SLC15A4, LAMP2, TTC17, PLXNB2, TMED9, ECE1, SUSD1, NAGLU, PRSS23, SPPL2A, PLAUR, IGSF8, RNF13, MICB, POGLUT1, MERTK, NCAM1, LRRC8A, FOLR1, CNNM2, EGFR, MRGPRF, LGALS3BP, SLC8B1, TM9SF3, HLA-DRB1, TMEM179B, DAG1, WFS1, APLP1, CHST7, TMEM87A, BTN2A1, PLVAP, ADAM9, SMPD1, ATP6V0A2, FBN1, LRP11, F11R, PRCP, GNPTAB, PTGFRN, CEMIP2, LY75, NTRK2, ADGRG2, GLA, DKK3, EFNA3, CCDC126, HYOU1, WNT5A, ITGA3, CPA4, SPRING1, CD55, BMP1, LAMB1, PCDHA6, SLC39A14, SLC39A10, POGLUT2, IGF1R, ATF6B, FAT4, SUN2, BCAM, MGAT4B, ITGB5, TOR4A, DSC3, OGN, DSC2, BGN, CTSL, ALPL, NRCAM, CPQ, ITGA5, PON2, CEACAM1, FAT1, MYORG, FKBP10
